Paper: PMC3939694
Gene lists read by software from the paper's tables and supplementary files (Rummagene). Names were converted to human gene symbols, whatever the organism studied; row order is not kept.

Column: v1.xml-Table_2-Unnamed_0; v1.xml-Table_3-Unnamed_0; v1.xml-Table_4-Gene_Marker; v1.xml-Table_5-ID
Genes (9): TP53, ARID1A, KRAS, PPP2R1A, CTNNB1, PPP2R5C, PTEN, PIK3CA, BRAF
